Source: Rummagene, which extracts columns of genes from supplementary tables. Genes are given as human symbols even where the study used another organism, and not in the table's order.

Genes (5): TBP MYB DLK1 KIT POU5F1
Column: NIHMS262931-supplement-9.xls-Human_primer_sequences-qPCR_gene_expression_primers_human
Caption: CA. Gene expression studies were conducted with SybrGreen Master Mix (ABI) and custom primers (**Supplementary Table 2**)

Paper: PMC3121925
